Source: Rummagene, which extracts columns of genes from supplementary tables. Genes are given as human symbols even where the study used another organism, and not in the table's order.

Genes (9): AP4E1 CCNT2 DOC2A INO80E SPPL2A TLCD3B TMEM219 USP8 YPEL3
Column: 13195_2021_773_MOESM2_ESM.xls-Sheet1-Unnamed_6
Caption: GTEx v7 from the GTExPortal (Additional file 1 - Supplementary Tables 4–7,9; Additional file **2**)  Additional file 2:. Supplemental Table 8. Single-tissue eQTLs for rs11642612 downloaded from GTExPortal

Genes (9): BOLA2 DOC2A GDPD3 INO80E MAPK3 TBX6 TLCD3B TMEM219 YPEL3
Column: 13195_2021_773_MOESM3_ESM.xls-Sheet1-Unnamed_1
Caption: loci colocalized with one or more single-tissue eQTL signals from GTEx v7 (Additional file **3**)  Additional file 3:. Supplemental Table 12. Locus discovery analysis single-tissue-eQTL results

Paper: PMC7860582
